Paper: PMC7824595
Gene lists read by software from the paper's tables and supplementary files (Rummagene). Names were converted to human gene symbols, whatever the organism studied; row order is not kept.

Column: biomolecules-11-00009.nxml--GPCR
Caption: some of the data focused on chemokine receptors and other GPCRs below (summarized in **Table 1**)  Summary of β-arrestin-mediated signaling at selected GPCRs in endothelial cellsCXCR3CXCR4ACKR3AT1RAPJβ2ARS1P1RPAR1ETRFPEP4
Genes (6): ACKR3, AGTR1, APLNR, CXCR3, CXCR4, PTGER4
